Paper: PMC8625363
Gene lists read by software from the paper's tables and supplementary files (Rummagene). Names were converted to human gene symbols, whatever the organism studied; row order is not kept.

Column: sensors-21-07505.nxml--Abbreviation
Caption: work, nine time domain features are extracted for motor fault diagnosis, as shown in **Table 1**  The extracted time domain featuresF1F2F3F4F5F6F7F8F9
Genes (7): ATP5PF, F2, F3, F5, F7, F8, F9
